Paper: PMC5902934
Source: Rummagene, which extracts columns of genes from supplementary tables. Genes are given as human symbols even where the study used another organism, and not in the table's order.

Column: 12864_2018_Article_4642.nxml--Genes
Caption: differentially expressed in the long FSH group compared with the conventional FSH group (Fig. **2**)  The top 10 up- and down-regulated genes in bovine granulosa cells sampled from cows after a long (7-day) vs conventional (4-day) FSH superstimulatory treatment protocol (3 largest follicles pooled)Up-RegulatedPTX3VNN3POSTNPTGS2GRIA3RGS2GFRA1PLA2G4ACRISPLD2GIMAP4Down-RegulatedINHBALRP8CCND2SRGNBEX2INHBB
Genes (15): BEX2, CCND2, CRISPLD2, GFRA1, GIMAP4, GRIA3, INHBA, INHBB, LRP8, PLA2G4A, POSTN, PTGS2, PTX3, RGS2, SRGN
